Gene lists read by software from the paper's tables and supplementary files (Rummagene). Names were converted to human gene symbols, whatever the organism studied; row order is not kept.

Genes (8): ACSM5 ADRA1A CCL14 DNASE1L3 LILRB5 PDE2A PPM1K RBP5
Column: FEB4-12-2006-s002.docx-0-Gene_Names; FEB4-12-2006-s002.docx-1-Gene_Names
Caption: (RBP5), among which PDE2A exhibited the strongest correlation with LINC01537 (Fig. 4B and Table **S1**)  Table S1. The correlation between LINC01537 and eight mRNAs. Table S2. The significant genes contributing to patient prognosis by univariate Cox regression analysis. Table S3. The differentially expressed EMT markers between the high‐risk group and low‐risk group  Click here for additional data file

Paper: PMC9623511
